Source: Rummagene, which extracts columns of genes from supplementary tables. Genes are given as human symbols even where the study used another organism, and not in the table's order.

Genes (1486): AASDH ABCA1 ABCA10 ABCB9 ABCC8 ABHD12 ABITRAM ACADM ACADSB ACCS ACD ACO1 ACOT2 ACOX1 ACP1 ACP6 ACTN3 ACTR1A ACTR1B ACTR8 ACY1 ADA2 ADAM15 ADAM17 ADAM20 ADAMTS7 ADAT1 ADI1 ADPRM AEBP2 AGA AGAP4 AGAP6 AGAP9 AGBL3 AGL AHCTF1 AHCYL2 AHI1 AIRIM AK9 AKAP13 AKAP9 AKR1A1 AKR1C2 AKR1E2 ALDH1L2 ALDH2 ALDH3A2 ALDH8A1 ALG6 ALG8 ALLC AMACR AMER2 AMH AMT ANAPC1 ANAPC2 ANAPC4 ANGPT2 ANKDD1A ANKFY1 ANKLE2 ANKRD12 ANKRD18B ANKRD26 ANKRD36 ANKRD36B ANKRD9 ANLN ANXA5 ANXA6 ANXA9 AP1M1 AP1S3 AP2M1 APBA2 APBB3 APC2 APIP APOL4 APPL2 ARHGAP24 ARHGAP27 ARHGAP33 ARID4B ARL14EP ARL16 ARL17A ARL17B ARL6IP4 ARMC6 ARNT ARPC2 ARPC3 ARPC5 ARPC5L ARPP21 ASAH1 ASAH2B ASCC1 ASCC3 ASL ASNS ASPH ASTN2 ASXL1 ATAD3B ATG10 ATG101 ATIC ATOSB ATP11A ATP5MC2 ATP5MJ ATP5MK ATP6V0A4 ATP6V0B ATP6V0E2 ATP6V1E2 ATRNL1 ATXN2L ATXN3 AVEN B3GALNT2 B3GAT3 B4GALT2 B4GALT4 BABAM1 BACH1 BAG6 BAIAP2 BANF1 BATF3 BBS9 BCO2 BCR BCS1L BGLAP BIVM BKGD BLOC1S2 BMPR1A BMS1 BOD1L1 BORCS5 BORCS7 BRF1 BRI3 BRICD5 BSCL2 BTBD16 BTBD2 BTN2A2 BTN3A1 BUD23 C12orf60 C15orf40 C1GALT1 C1QTNF6 C1orf174 C20orf203 C2orf92 C4A C7orf25 C8orf76 CA13 CAB39L CABCOCO1 CABLES2 CACNA1E CACNA1G CALCOCO2 CAMK2D CAMLG CAP2 CAPN8 CAPN9 CARD8 CAST CAV1 CBR4 CBS CC2D1B CCDC122 CCDC163 CCDC169 CCDC169-SOHLH2 CCDC174 CCDC178 CCDC32 CCDC40 CCDC57 CCDC66 CCDC7 CCDC82 CCDC90B CCDC93 CCHCR1 CCNB1IP1 CCNY CCT3 CCZ1 CCZ1B CD151 CD163L1 CD46 CDC123 CDC16 CDC42 CDC7 CDK10 CDK7 CDKAL1 CDRT4 CEBPZ CENATAC CENPP CENPU CEP104 CEP128 CEP164 CEP192 CEP250 CEP290 CEP41 CEP43 CEP44 CEP57 CERS2 CERS5 CFAP210 CFAP263 CFAP418 CFAP44 CFAP91 CFAP97 CFHR1 CFL1 CGGBP1 CHFR CHRNA5 CHTOP CHURC1 CIAO3 CISD1 CKAP2 CLDND1 CLEC18A CLEC18C CLEC2A CLK4 CLNS1A CLPTM1L CLXN CMC2 CNDP2 CNIH1 CNKSR1 CNMD CNPY3 CNTROB COA1 COA8 COG8 COL28A1 COL9A2 COL9A3 COLEC11 COMMD6 COPA COPB2 COQ7 COQ8A CORO1B COX10 COX15 COX16 COX7A2L CPLANE1 CPSF1 CPSF6 CREB5 CRELD1 CRISP2 CSGALNACT1 CTDSPL CTIF CTSA CTSB CTSF CTSO CTTN CTTNBP2 CUL1 CYB5A CYP2D6 CYP4F12 CYP4V2 CYTH2 DAZAP2 DCAF4 DCAKD DCP1B DCXR DDOST DDT DDTL DDX11 DDX18 DDX19A DDX39B DDX51 DDX55 DDX59 DDX60L DEK DEMA1 DENND1B DENND2A DGKD DHFR DHRS1 DHRS4 DHX36 DIDO1 DKKL1 DMAC2 DMPK DMTF1 DNAAF4 DNAH7 DNAJC15 DNAJC18 DNAJC24 DNAJC9 DNALI1 DOCK7 DPH1 DPH3 DPY19L2 DPYSL3 DRAM2 DRC4 DRC8 DRICH1 DSCC1 DST DTWD1 DUSP18 DYNC2I1 DYRK4 DZIP1L DZIP3 EARS2 EBNA1BP2 ECHDC3 ECI2 EEF1A1 EFCAB13 EFEMP2 EFHB EIF2B2 EIF3C EIF3E EIF3F EIF3H EIF4E2 EIF4G2 EIF6 ELAC2 ELMOD2 ELOB ELP2 ELP3 ELP5 ENC1 ENGASE ENPP5 EPB41L4A EPB42 EPCAM EPCIP EPPK1 ERAP1 ERAP2 ERCC3 ERCC6 ERCC8 ERGIC3 ERICH1 ERMARD ERV3-1 ETFDH ETFRF1 EXO1 EXOC3 EXOSC7 FAAH FAHD2A FAM114A2 FAM120B FAM13A FAM149A FAM161A FAM177A1 FAM194C FAM221A FAM227A FAM228B FANCI FANK1 FARP1 FARP2 FASTKD3 FBXL17 FBXL2 FBXO36 FBXO7 FBXW10 FDPS FEV FEZ1 FGF12 FGFR1 FIGNL1 FLCN FLOT1 FLYWCH1 FNDC4 FOLH1 FOXD4L1 FPGT FPGT-TNNI3K FRA10AC1 FSIP2 FTCD FTCDNL1 FTH1 FTSJ3 FUBP1 FUZ FYN GAA GABBR1 GABPB1 GALC GALK2 GALNT15 GALNT16 GATC GATD3 GCFC2 GDAP1 GET1 GFM1 GFPT2 GHR GINM1 GJC1 GLCE GLIPR1L2 GLRB GLUD1 GM2A GMPR2 GNL3 GNMT GNPAT GOLGA6L10 GOLGA6L4 GOLGA8B GOSR2 GOT2 GPCPD1 GPHRA GPN1 GPR108 GPSM1 GPSM2 GRAMD1A GRAMD1B GRAPL GRB2 GRK4 GRK5 GSDME GSKIP GSTM1 GSTM3 GSTO2 GSTT2B GTF2A1L GTF2F1 GTF2H2 GTF2H2C GTF2H5 GTF2IRD2 GUCA1B GUCY1B1 GUF1 H2BC18 H4C13 H4C16 HACL2 HAGH HAL HBG1 HBG2 HBS1L HDDC2 HDGF HDHD2 HDHD5 HEATR3 HEBP2 HELZ HERC3 HID1 HIKESHI HINT1 HLA-A HLA-C HLA-DMA HLA-DMB HLA-DOB HLA-DPB1 HLA-DQB1 HLA-DRB1 HLA-DRB5 HMGB1 HMGCLL1 HMGN1 HMSD HS1BP3 HSP90B1 HTRA1 HUS1 HYDIN IAH1 ICAM2 IFI27L1 IFI44L IFT122 IFT140 IFT46 IFT88 IGF1R IGF2 IHO1 INAVA INO80B INPP1 INTS1 IP6K2 IQCN IRAK1BP1 IRF5 ITFG2 ITGAV ITPA ITPRIP KANK3 KANSL1 KANSL2 KAT14 KCTD10 KCTD17 KHDC1L KIAA0319 KIAA1143 KIAA1755 KIF6 KIFC3 KLC1 KLHDC4 KLHDC8A KLHL24 KLHL25 KLRC1 KLRC2 KMT2A KNOP1 KNSTRN KRABD2 KRABD5 KTN1 KYAT3 L2HGDH L3MBTL3 LAMTOR4 LARP4 LARP7 LARS1 LDHAL6A LENG8 LETMD1 LGALS8 LGMN LIAT1 LINGO1 LINS1 LIPA LMBR1 LMBR1L LONP2 LPA LPP LRFN5 LRGUK LRP2BP LRPPRC LRRC27 LRRC37A LRRC37A2 LRRC37A3 LRRC37B LRRC57 LRRC61 LRRC63 LRRC8C LRRIQ3 LRWD1 LSG1 LSS LTA4H LY6G5C LYRM9 LYSMD4 LZTR1 MAGI2 MALT1 MAN2C1 MAP2 MAP3K10 MAP3K19 MAP4 MAPDA MAPK12 MAPK13 MAPK8 MAPKAPK5 MAPT MARK3 MAST2 MBTPS1 MC1R MCF2L MCM6 MEAK7 MED20 MED24 MED31 MED6 MEGF10 MEIOC METTL21A METTL27 METTL2B METTL3 MFF MFSD1 MGAM MGAM2 MGST3 MICAL1 MICU1 MIDEAS MIOS MLH3 MMAB MMD MMP2 MMP24OS MNDA MOCS2 MOK MORF4L1 MORN4 MPP3 MPPE1 MRAS MRE11 MRI1 MRNIP MRPL13 MRPL17 MRPL18 MRPL19 MRPL23 MRPL27 MRPL38 MRPL42 MRPL43 MRPL52 MRPL55 MRPS18C MRPS21 MRPS9 MRS2 MS4A7 MSANTD2 MSH3 MST1 MTCL1 MTERF4 MTHFD2L MTHFSD MTNAP1 MTRF1L MTRFR MTSS2 MUC20 MVB12B MYF6 MYO15A MYRFL MZT2A N4BP2L2 NAAA NACA NADSYN1 NAMPT NAP1L1 NAP1L4 NAPA NAPG NAPRT NARS2 NAV2 NBEA NBPF10 NBPF11 NBPF26 NBPF3 NCALD NCOA1 NDUFAF6 NDUFB1 NDUFB2 NDUFS1 NDUFS5 NDUFV2 NECAP2 NEK3 NGRN NHERF2 NINL NIT2 NKAIN4 NLRP2 NME6 NME7 NMRAL1 NMRK1 NOD1 NODAL NOM1 NOMO1 NOP53 NOP56 NPHP3 NPIPA2 NPIPA3 NPIPA5 NPIPB12 NPIPB13 NPIPB2 NQO2 NRAS NRXN1 NSA2 NSF NSUN2 NSUN4 NT5C3B NT5DC2 NT5DC3 NTPCR NUDCD2 NUDT14 NUDT2 NUP107 NUP210L NUP42 NUP50 NUP88 NUTM2A NUTM2B NUTM2D NUTM2E OAS1 OAS3 OBSL1 ODAD2 ODF2L OGFR OMA1 OPA1 OR2AE1 OR2AK2 OR2B8 OR2L13 OR2L2 OR2L3 OR2L5 OR2L8 OR4F21 OR52E8 OR7D2 OR9A4 ORC4 ORMDL1 OS9 OSBPL5 OSBPL8 OSCP1 OSGEP OTUD3 P3H3 P4HA2 PACRGL PACS1 PAIP1 PAM PARL PARP1 PARP14 PARP2 PAWR PAX6 PCBP4 PCDHA10 PCDHA9 PCDHB10 PCDHB3 PCDHB8 PCGF3 PCM1 PDCD6IP PDE4DIP PDK2 PDPK1 PDXDC1 PELP1 PEX11G PEX5 PEX6 PGBDF PGM2 PGS1 PHC1 PHF10 PHGDH PHLDB1 PHLDB3 PHYKPL PI4KA PIGC PIGF PIGP PIK3R1 PIKFYVE PILRA PILRB PIMREG PITRM1 PIWIL1 PIWIL2 PKD1L1 PKIA PKNOX2 PLA2G4B PLD1 PLD3 PLEKHN1 PLGLB1 PLGLB2 PLPPR3 PLRG1 PLXDC1 PMF1 PMS1 PNKP PNMA2 POC1B POC5 POFUT3 POLD2 POLD3 POLE POLI POLL POLR1A POLR1B POLR1D POLR1E POLR2A POLR2I POLR3D POM121C POMC POMT1 POMZP3 POP5 POU4F1 PPA2 PPCDC PPFIA1 PPHLN1 PPIE PPIG PPIL2 PPIL3 PPIP5K2 PPM1B PPP1R7 PPP2R5C PPP4R1 PPP4R3A PRELID1 PRH1 PRKAB2 PRKD3 PRKRIP1 PRMT7 PROSER1 PRPF18 PRPF4 PRPF8 PRPH2 PRR4 PRSS55 PRXL2A PSMA4 PSMC3IP PSMC5 PSMD13 PSMD14 PSMD2 PSMD6 PSME2 PSMG4 PSPH PSTPIP2 PTGR2 PTK2 PTPRA PUM1 PWP2 PXDN PXYLP1 PYCR3 PYROXD2 QRSL1 QTGAL RAB40B RAB5A RAB5B RACK1 RAD17 RAD51C RAD52 RALGAPA1 RALGPS1 RANBP17 RARS1 RBBP4 RBBP6 RBFA RBFOX3 RBIS RBL2 RBM19 RBM23 RBM25 RBM39 RCHY1 RCN2 RCVRN REPS1 RETREG2 RFC1 RFC3 RFC4 RFNG RGPD8 RGR RGS14 RHOF RHOQ RIC3 RIC8A RIF1 RMDN1 RMDN2 RNASEL RNASET2 RND1 RNF13 RNF144B RNF17 RNF181 RNF212 RNF213 RNF34 RNF39 RNF8 RNFT1 RNH1 ROPN1B RP9 RPE RPGRIP1L RPL13 RPL14 RPL17 RPL17-C18orf32 RPL22 RPL22L1 RPL27A RPL31 RPL36AL RPL41 RPL7L1 RPL9 RPLP0 RPN1 RPP21 RPP40 RPS14 RPS16 RPS17 RPS2 RPS21 RPS23 RPS26 RPS27L RPS3 RPS6 RPS6KC1 RPS9 RPSA RRH RRN3 RSPH10B RSPH10B2 RSRC2 RSRP1 RSU1 RUMY2 RUNDC3A RYK SAP30BP SARS1 SAT2 SAXO2 SCAMP3 SCAMP5 SCAP SCAPER SCG5 SCLT1 SCLY SDHAF4 SDR39U1 SDSL SEC14L1 SEC22A SEC22C SEC31A SEC61A2 SELPLG SEM1 SEMA4B SENP6 SENP7 SEPTIN12 SEPTIN2 SEPTIN7 SERF1A SETD4 SETD7 SFI1 SFXN2 SFXN4 SGCB SGMS1 SGSM3 SH3BP5 SH3YL1 SHPK SIGLEC9 SIK1 SIRAL2 SKIC2 SKIC8 SLC11A2 SLC12A8 SLC12A9 SLC19A1 SLC25A23 SLC25A24 SLC25A26 SLC25A3 SLC25A32 SLC25A34 SLC25A51 SLC27A6 SLC30A9 SLC35E2B SLC35G2 SLC36A1 SLC37A3 SLC39A10 SLC39A3 SLC3A2 SLC41A3 SLC4A10 SLC4A8 SLC4A9 SLC67A1 SLC68A1 SLC6A6 SLC7A9 SLC9C2 SLCO2B1 SLX1A SLX1B SMAD4 SMAD5 SMAP1 SMARCA2 SMARCE1 SMDT1 SMIM1 SMIM8 SMPD4 SMUG1 SMURF2 SNAP29 SNAPC2 SNRPC SNUPN SNX19 SNX21 SNX32 SNX8 SOCS2 SOHLH2 SPA17 SPAG16 SPATA20 SPATA7 SPATC1L SPDL1 SPG7 SPINK9 SPIRE2 SPMIP8 SPPL2B SPRED2 SPSB2 SPTBN4 SRGAP2C SRGAP3 SRR SSR1 ST3GAL3 ST7 STAG3 STARD10 STK24 STK33 STMP1 STON1 STON1-GTF2A1L STOX1 STPG1 STPG2 STRC STX19 STX2 STXBP4 STYXL1 SUMF1 SUN1 SUPT6H SUSD1 SYNGR1 SYNRG SYS1 SYT13 TACSTD2 TAF1B TAF1C TAF1D TAGLN TAGLN3 TAMM41 TAS2R13 TAS2R20 TAS2R30 TAS2R43 TAS2R5 TAS2R50 TASOR2 TASP1 TAX1BP3 TBC1D2 TBC1D23 TBC1D26 TBC1D31 TBC1D3D TBCA TBCD TBCK TBPL1 TC2N TCAF1 TCF19 TCF25 TCF3 TCP11L1 TDG TDRD6 TDRD9 TEKT3 TEP1 TFEB TGM1 THAP3 THAP5 THBS2 THNSL2 THOC3 THUMPD3 TIGD6 TIMM10 TIMM17A TIMM44 TLE5 TLR1 TM2D2 TM2D3 TMBIM4 TMCO1 TMCO6 TMEM108 TMEM14B TMEM178B TMEM18 TMEM216 TMEM230 TMEM231 TMEM232 TMEM50B TMEM63C TMEM68 TMEM70 TMEM80 TMOD3 TMPRSS7 TMTC4 TNKS TNPO2 TOMM7 TOP1MT TOP3A TOPBP1 TOR1AIP1 TOX4 TP53I3 TPGS2 TPI1 TPM1 TPM2 TPRKB TPST2 TRAK1 TRAP1 TRAPPC10 TRAPPC12 TRIM13 TRIM69 TRPT1 TRPV1 TSC2 TSGA10 TSPAN17 TSPOAP1 TTC13 TTC23 TTC27 TTC3 TTC32 TTC38 TTLL12 TTLL7 TUBA1A TUBA1C TUBB2A TUBB6 TUBGCP5 TVP23A TVP23C TVP23C-CDRT4 TXNDC15 TXNDC17 TXNL1 TXNRD1 TYW3 TYW5 U2AF1 U2AF1L4 UBAP2L UBC UBE2G2 UBE2Q2 UBQLN3 UBQLNL UFSP2 ULBP2 ULK3 ULK4 UMPS UNC50 UPF3A UPK3B UQCC6 UQCRH URAD USF1 USP48 USPL1 UTP23 UVSSA VARS2 VASH2 VAT1 VDAC3 VGLL4 VN1R1 VOPP1 VPS28 VPS35L VPS41 VPS50 VWA7 VWDE WARS1 WASHC1 WBP2NL WDR11 WDR17 WDR27 WDR41 WDR45B WDR55 WDR73 WDR75 WDR83 WFIKKN1 WNT3 WSB1 WSB2 WWTR1 XKR9 XPNPEP3 XRCC4 XRCC5 XRRA1 YBEY YIPF1 YPEL3 YTHDC1 YTHDC2 YWHAB YWHAH ZBTB1 ZBTB49 ZC2HC1A ZCRB1 ZDHHC3 ZFP1 ZFP28 ZFP30 ZFP57 ZFP82 ZFR2 ZFYVE19 ZFYVE27 ZIK1 ZKSCAN7 ZNF100 ZNF124 ZNF132 ZNF135 ZNF141 ZNF143 ZNF174 ZNF177 ZNF181 ZNF202 ZNF208 ZNF226 ZNF23 ZNF233 ZNF234 ZNF251 ZNF257 ZNF266 ZNF273 ZNF276 ZNF283 ZNF286A ZNF320 ZNF331 ZNF37A ZNF391 ZNF404 ZNF410 ZNF415 ZNF417 ZNF419 ZNF429 ZNF443 ZNF486 ZNF492 ZNF493 ZNF514 ZNF534 ZNF540 ZNF544 ZNF549 ZNF552 ZNF554 ZNF559 ZNF559-ZNF177 ZNF561 ZNF568 ZNF574 ZNF577 ZNF578 ZNF586 ZNF587 ZNF589 ZNF596 ZNF609 ZNF626 ZNF638 ZNF660 ZNF665 ZNF668 ZNF680 ZNF695 ZNF696 ZNF718 ZNF727 ZNF730 ZNF738 ZNF773 ZNF793 ZNF800 ZNF83 ZNF835 ZNF84 ZNF85 ZNF875 ZNF880 ZNF892 ZNF91 ZNF93 ZNF98 ZNG1A ZNG1B ZNG1C ZNHIT3 ZP3 ZSCAN18 ZSCAN21 ZSCAN23 ZSCAN26 ZSWIM7 ZXDC
Column: 13059_2018_1567_MOESM1_ESM.xlsx-TblS3-Unnamed_4
Caption: We performed strand-specific, whole transcriptome sequencing of total RNA derived from brain tissue from **1**  Tables S1-S10. containing sample data, top eQTL for all significant eGenes and eTranscripts (FDR < 0.05), results of enrichment analyses and results of SMR analyses in relation to neuropsychiatric traits. (XLSX 987 kb)

Genes (1490): AASDH ABCA1 ABCA10 ABCB9 ABCC8 ABHD12 ABITRAM ACADM ACADSB ACCS ACD ACO1 ACOT2 ACOX1 ACP1 ACP6 ACTN3 ACTR1A ACTR1B ACTR8 ACY1 ADA2 ADAM15 ADAM17 ADAM20 ADAMTS7 ADAT1 ADI1 ADPRM AEBP2 AGA AGAP4 AGAP6 AGAP9 AGBL3 AGL AHCTF1 AHCYL2 AHI1 AIRIM AK9 AKAP13 AKAP9 AKR1A1 AKR1C2 AKR1E2 ALDH1L2 ALDH2 ALDH3A2 ALDH8A1 ALG6 ALG8 ALLC AMACR AMER2 AMH AMT ANAPC1 ANAPC2 ANAPC4 ANGPT2 ANKDD1A ANKFY1 ANKLE2 ANKRD12 ANKRD18B ANKRD26 ANKRD36 ANKRD36B ANKRD9 ANLN ANXA5 ANXA6 ANXA9 AP1M1 AP1S3 AP2M1 APBA2 APBB3 APC2 APIP APOL4 APPL2 ARHGAP24 ARHGAP27 ARHGAP33 ARID4B ARL14EP ARL16 ARL17A ARL17B ARL6IP4 ARMC6 ARNT ARPC2 ARPC3 ARPC5 ARPC5L ARPP21 ASAH1 ASAH2B ASCC1 ASCC3 ASL ASNS ASPH ASTN2 ASXL1 ATAD3B ATG10 ATG101 ATIC ATOSB ATP11A ATP5MC2 ATP5MJ ATP5MK ATP6V0A4 ATP6V0B ATP6V0E2 ATP6V1E2 ATRNL1 ATXN2L ATXN3 AVEN B3GALNT2 B3GAT3 B4GALT2 B4GALT4 BABAM1 BACH1 BAG6 BAIAP2 BANF1 BATF3 BBS9 BCO2 BCR BCS1L BGLAP BIVM BKGD BLOC1S2 BMPR1A BMS1 BOD1L1 BOLA2-SMG1P6 BORCS5 BORCS7 BRF1 BRI3 BRICD5 BSCL2 BTBD16 BTBD2 BTN2A2 BTN3A1 BUD23 C12orf60 C15orf40 C1GALT1 C1QTNF6 C1orf174 C20orf203 C2orf92 C4A C7orf25 C8orf76 CA13 CAB39L CABCOCO1 CABLES2 CACNA1E CACNA1G CALCOCO2 CAMK2D CAMLG CAP2 CAPN8 CAPN9 CARD8 CAST CAV1 CBR4 CBS CC2D1B CCDC122 CCDC163 CCDC169 CCDC169-SOHLH2 CCDC174 CCDC178 CCDC32 CCDC40 CCDC57 CCDC66 CCDC7 CCDC82 CCDC90B CCDC93 CCHCR1 CCNB1IP1 CCNY CCT3 CCZ1 CCZ1B CD151 CD163L1 CD46 CDC123 CDC16 CDC42 CDC7 CDK10 CDK7 CDKAL1 CDRT4 CEBPZ CENATAC CENPP CENPU CEP104 CEP128 CEP164 CEP192 CEP250 CEP290 CEP41 CEP43 CEP44 CEP57 CERS2 CERS5 CFAP210 CFAP263 CFAP418 CFAP44 CFAP91 CFAP97 CFHR1 CFL1 CGGBP1 CHFR CHRNA5 CHTOP CHURC1 CIAO3 CISD1 CKAP2 CLDND1 CLEC18A CLEC18C CLEC2A CLK4 CLNS1A CLPTM1L CLXN CMC2 CNDP2 CNIH1 CNKSR1 CNMD CNPY3 CNTROB COA1 COA8 COG8 COL28A1 COL9A2 COL9A3 COLEC11 COMMD6 COPA COPB2 COQ7 COQ8A CORO1B COX10 COX15 COX16 COX7A2L CPLANE1 CPSF1 CPSF6 CREB5 CRELD1 CRISP2 CSGALNACT1 CTDSPL CTIF CTSA CTSB CTSF CTSO CTTN CTTNBP2 CUL1 CYB5A CYP2D6 CYP2D7 CYP4F12 CYP4V2 CYTH2 DAZAP2 DCAF4 DCAKD DCP1B DCXR DDOST DDT DDTL DDX11 DDX18 DDX19A DDX39B DDX51 DDX55 DDX59 DDX60L DEK DEMA1 DENND1B DENND2A DGKD DHFR DHRS1 DHRS4 DHX36 DIDO1 DKKL1 DMAC2 DMPK DMTF1 DNAAF4 DNAH7 DNAJC15 DNAJC18 DNAJC24 DNAJC9 DNALI1 DOCK7 DPH1 DPH3 DPY19L2 DPYSL3 DRAM2 DRC4 DRC8 DRICH1 DSCC1 DST DTWD1 DUSP18 DYNC2I1 DYRK4 DZIP1L DZIP3 EARS2 EBNA1BP2 ECHDC3 ECI2 EEF1A1 EFCAB13 EFEMP2 EFHB EIF2B2 EIF3C EIF3E EIF3F EIF3H EIF4E2 EIF4G2 EIF6 ELAC2 ELMOD2 ELOB ELP2 ELP3 ELP5 ENC1 ENGASE ENPP5 EPB41L4A EPB42 EPCAM EPCIP EPPK1 ERAP1 ERAP2 ERCC3 ERCC6 ERCC8 ERGIC3 ERICH1 ERMARD ERV3-1 ETFDH ETFRF1 EXO1 EXOC3 EXOSC7 FAAH FAHD2A FAM114A2 FAM120B FAM13A FAM149A FAM161A FAM177A1 FAM194C FAM221A FAM227A FAM228B FANCI FANK1 FARP1 FARP2 FASTKD3 FBXL17 FBXL2 FBXO36 FBXO7 FBXW10 FDPS FEV FEZ1 FGF12 FGFR1 FIGNL1 FLCN FLOT1 FLYWCH1 FNDC4 FOLH1 FOXD4L1 FPGT FPGT-TNNI3K FRA10AC1 FSIP2 FTCD FTCDNL1 FTH1 FTSJ3 FUBP1 FUZ FYN GAA GABBR1 GABPB1 GALC GALK2 GALNT15 GALNT16 GATC GATD3 GCFC2 GDAP1 GET1 GFM1 GFPT2 GHR GINM1 GJC1 GLCE GLIPR1L2 GLRB GLUD1 GM2A GMPR2 GNL3 GNMT GNPAT GOLGA6L10 GOLGA6L4 GOLGA8B GOSR2 GOT2 GPCPD1 GPHRA GPN1 GPR108 GPSM1 GPSM2 GRAMD1A GRAMD1B GRAPL GRB2 GRK4 GRK5 GSDME GSKIP GSTM1 GSTM3 GSTO2 GSTT2B GTF2A1L GTF2F1 GTF2H2 GTF2H2C GTF2H5 GTF2IRD2 GUCA1B GUCY1B1 GUF1 H2BC18 H3C3 H4C13 H4C16 HACL2 HAGH HAL HBG1 HBG2 HBS1L HDDC2 HDGF HDHD2 HDHD5 HEATR3 HEBP2 HELZ HERC3 HID1 HIKESHI HINT1 HLA-A HLA-C HLA-DMA HLA-DMB HLA-DOB HLA-DPB1 HLA-DQB1 HLA-DRB1 HLA-DRB5 HMGB1 HMGCLL1 HMGN1 HMSD HS1BP3 HSP90B1 HTRA1 HUS1 HYDIN IAH1 ICAM2 IFI27L1 IFI44L IFT122 IFT140 IFT46 IFT88 IGF1R IGF2 IHO1 INAVA INO80B INPP1 INTS1 IP6K2 IQCN IRAK1BP1 IRF5 ITFG2 ITGAV ITPA ITPRIP KANK3 KANSL1 KANSL2 KAT14 KCTD10 KCTD17 KHDC1L KIAA0319 KIAA1143 KIAA1755 KIF6 KIFC3 KLC1 KLHDC4 KLHDC8A KLHL24 KLHL25 KLRC1 KLRC2 KMT2A KNOP1 KNSTRN KRABD2 KRABD5 KTN1 KYAT3 L2HGDH L3MBTL3 LAMTOR4 LARP4 LARP7 LARS1 LDHAL6A LENG8 LETMD1 LGALS8 LGMN LIAT1 LINGO1 LINS1 LIPA LMBR1 LMBR1L LONP2 LPA LPP LRFN5 LRGUK LRP2BP LRPPRC LRRC27 LRRC37A LRRC37A2 LRRC37A3 LRRC37B LRRC57 LRRC61 LRRC63 LRRC8C LRRIQ3 LRWD1 LSG1 LSS LTA4H LY6G5C LYRM9 LYSMD4 LZTR1 MAGI2 MALT1 MAN2C1 MAP2 MAP3K10 MAP3K19 MAP4 MAPDA MAPK12 MAPK13 MAPK8 MAPKAPK5 MAPT MARK3 MAST2 MBTPS1 MC1R MCF2L MCM6 MEAK7 MED20 MED24 MED31 MED6 MEGF10 MEIOC METTL21A METTL27 METTL2B METTL3 MFF MFSD1 MGAM MGAM2 MGST3 MICAL1 MICU1 MIDEAS MIOS MLH3 MMAB MMD MMP2 MMP24OS MNDA MOCS2 MOK MORF4L1 MORN4 MPP3 MPPE1 MRAS MRE11 MRI1 MRNIP MRPL13 MRPL17 MRPL18 MRPL19 MRPL23 MRPL27 MRPL38 MRPL42 MRPL43 MRPL52 MRPL55 MRPS18C MRPS21 MRPS9 MRS2 MS4A7 MSANTD2 MSH3 MST1 MTCL1 MTERF4 MTHFD2L MTHFSD MTNAP1 MTRF1L MTRFR MTSS2 MUC20 MVB12B MYF6 MYO15A MYRFL MZT2A N4BP2L2 NAAA NACA NADSYN1 NAMPT NAP1L1 NAP1L4 NAPA NAPG NAPRT NARS2 NAV2 NBEA NBPF10 NBPF11 NBPF26 NBPF3 NCALD NCOA1 NDUFAF6 NDUFB1 NDUFB2 NDUFS1 NDUFS5 NDUFV2 NECAP2 NEK3 NGRN NHERF2 NINL NIT2 NKAIN4 NLRP2 NME6 NME7 NMRAL1 NMRK1 NOD1 NODAL NOM1 NOMO1 NOP53 NOP56 NPHP3 NPIPA2 NPIPA3 NPIPA5 NPIPB12 NPIPB13 NPIPB2 NQO2 NRAS NRXN1 NSA2 NSF NSUN2 NSUN4 NT5C3B NT5DC2 NT5DC3 NTPCR NUDCD2 NUDT14 NUDT2 NUP107 NUP210L NUP42 NUP50 NUP88 NUTM2A NUTM2B NUTM2D NUTM2E OAS1 OAS3 OBSL1 ODAD2 ODF2L OGFR OMA1 OPA1 OR2AE1 OR2AK2 OR2B8 OR2L13 OR2L2 OR2L3 OR2L5 OR2L8 OR4F21 OR52E8 OR7D2 OR9A4 ORC4 ORMDL1 OS9 OSBPL5 OSBPL8 OSCP1 OSGEP OTUD3 P3H3 P4HA2 PACRGL PACS1 PAIP1 PAM PARL PARP1 PARP14 PARP2 PAWR PAX6 PCBP4 PCDHA10 PCDHA9 PCDHB10 PCDHB3 PCDHB8 PCGF3 PCM1 PDCD6IP PDE4DIP PDK2 PDPK1 PDXDC1 PELP1 PEX11G PEX5 PEX6 PGBDF PGM2 PGS1 PHC1 PHF10 PHGDH PHLDB1 PHLDB3 PHYKPL PI4KA PIGC PIGF PIGP PIK3R1 PIKFYVE PILRA PILRB PIMREG PITRM1 PIWIL1 PIWIL2 PKD1L1 PKIA PKNOX2 PLA2G4B PLD1 PLD3 PLEKHN1 PLGLB1 PLGLB2 PLPPR3 PLRG1 PLXDC1 PMF1 PMS1 PMS2 PNKP PNMA2 POC1B POC5 POFUT3 POLD2 POLD3 POLE POLI POLL POLR1A POLR1B POLR1D POLR1E POLR2A POLR2I POLR3D POM121C POMC POMT1 POMZP3 POP5 POU4F1 PPA2 PPCDC PPFIA1 PPHLN1 PPIE PPIG PPIL2 PPIL3 PPIP5K2 PPM1B PPP1R7 PPP2R5C PPP4R1 PPP4R3A PRELID1 PRH1 PRKAB2 PRKD3 PRKRIP1 PRMT7 PROSER1 PRPF18 PRPF4 PRPF8 PRPH2 PRR4 PRSS55 PRXL2A PSMA4 PSMC3IP PSMC5 PSMD13 PSMD14 PSMD2 PSMD6 PSME2 PSMG4 PSPH PSTPIP2 PTGR2 PTK2 PTPRA PUM1 PWP2 PXDN PXYLP1 PYCR3 PYROXD2 QRSL1 QTGAL RAB40B RAB5A RAB5B RACK1 RAD17 RAD51C RAD52 RALGAPA1 RALGPS1 RANBP17 RARS1 RBBP4 RBBP6 RBFA RBFOX3 RBIS RBL2 RBM19 RBM23 RBM25 RBM39 RCHY1 RCN2 RCVRN REPS1 RETREG2 RFC1 RFC3 RFC4 RFNG RGPD8 RGR RGS14 RHOF RHOQ RIC3 RIC8A RIF1 RMDN1 RMDN2 RNASEL RNASET2 RND1 RNF13 RNF144B RNF17 RNF181 RNF212 RNF213 RNF34 RNF39 RNF8 RNFT1 RNH1 ROPN1B RP9 RPE RPGRIP1L RPL13 RPL14 RPL17 RPL17-C18orf32 RPL22 RPL22L1 RPL27A RPL31 RPL36AL RPL41 RPL7L1 RPL9 RPLP0 RPN1 RPP21 RPP40 RPS14 RPS16 RPS17 RPS2 RPS21 RPS23 RPS26 RPS27L RPS3 RPS6 RPS6KC1 RPS9 RPSA RRH RRN3 RSPH10B RSPH10B2 RSRC2 RSRP1 RSU1 RUMY2 RUNDC3A RYK SAP30BP SAT2 SAXO2 SCAMP3 SCAMP5 SCAP SCAPER SCG5 SCLT1 SCLY SDHAF4 SDR39U1 SDSL SEC14L1 SEC22A SEC22C SEC31A SEC61A2 SELPLG SEM1 SEMA4B SENP6 SENP7 SEPTIN12 SEPTIN7 SERF1A SETD4 SETD7 SFI1 SFXN2 SFXN4 SGCB SGMS1 SGSM3 SH3BP5 SH3YL1 SHPK SIGLEC9 SIK1 SIRAL2 SKIC2 SKIC8 SLC11A2 SLC12A8 SLC12A9 SLC19A1 SLC25A23 SLC25A24 SLC25A26 SLC25A3 SLC25A32 SLC25A34 SLC25A51 SLC27A6 SLC30A9 SLC35E2B SLC35G2 SLC36A1 SLC37A3 SLC39A10 SLC39A3 SLC3A2 SLC41A3 SLC4A10 SLC4A8 SLC4A9 SLC67A1 SLC68A1 SLC6A6 SLC7A9 SLC9C2 SLCO2B1 SLX1A SLX1B SMAD4 SMAD5 SMAP1 SMARCA2 SMARCE1 SMDT1 SMIM1 SMIM8 SMPD4 SMUG1 SMURF2 SNAP29 SNAPC2 SNRPC SNUPN SNX19 SNX21 SNX32 SNX8 SOCS2 SOD2 SOHLH2 SPA17 SPAG16 SPATA20 SPATA7 SPATC1L SPDL1 SPG7 SPINK9 SPIRE2 SPMIP8 SPPL2B SPRED2 SPSB2 SPTBN4 SRGAP2C SRGAP3 SRR SSR1 ST3GAL3 ST7 STAG3 STARD10 STK24 STK33 STMP1 STON1 STON1-GTF2A1L STOX1 STPG1 STPG2 STRC STX19 STX2 STXBP4 STYXL1 SUMF1 SUN1 SUPT6H SUSD1 SYNGR1 SYNRG SYS1 SYT13 TACSTD2 TAF1B TAF1C TAF1D TAGLN TAGLN3 TAMM41 TAS2R13 TAS2R14 TAS2R20 TAS2R30 TAS2R43 TAS2R5 TAS2R50 TASOR2 TASP1 TAX1BP3 TBC1D2 TBC1D23 TBC1D26 TBC1D31 TBC1D3D TBC1D7 TBCA TBCD TBCK TBPL1 TC2N TCAF1 TCF19 TCF25 TCF3 TCP11L1 TDG TDRD6 TDRD9 TEKT3 TEP1 TFEB TGM1 THAP3 THAP5 THBS2 THNSL2 THOC3 THUMPD3 TIGD6 TIMM10 TIMM17A TIMM44 TLE5 TLR1 TM2D2 TM2D3 TMBIM4 TMCO1 TMCO6 TMEM108 TMEM14B TMEM178B TMEM18 TMEM216 TMEM230 TMEM231 TMEM232 TMEM50B TMEM63C TMEM68 TMEM70 TMEM80 TMOD3 TMPRSS7 TMTC4 TNKS TNPO2 TOMM7 TOP1MT TOP3A TOPBP1 TOR1AIP1 TOX4 TP53I3 TPGS2 TPI1 TPM1 TPM2 TPRKB TPST2 TRAK1 TRAP1 TRAPPC10 TRAPPC12 TRIM13 TRIM69 TRPT1 TRPV1 TSC2 TSGA10 TSPAN17 TSPOAP1 TTC13 TTC23 TTC27 TTC3 TTC32 TTC38 TTLL12 TTLL7 TUBA1A TUBA1C TUBB2A TUBB6 TUBGCP5 TVP23A TVP23C TVP23C-CDRT4 TXNDC15 TXNDC17 TXNL1 TXNRD1 TYW3 TYW5 U2AF1 U2AF1L4 UBAP2L UBC UBE2G2 UBE2Q2 UBQLN3 UBQLNL UFSP2 ULBP2 ULK3 ULK4 UMPS UNC50 UPF3A UPK3B UQCC6 UQCRH URAD USF1 USP48 USPL1 UTP23 UVSSA VARS2 VASH2 VAT1 VDAC3 VGLL4 VN1R1 VOPP1 VPS28 VPS35L VPS41 VPS50 VWA7 VWDE WARS1 WASHC1 WBP2NL WDR11 WDR17 WDR27 WDR41 WDR45B WDR55 WDR73 WDR75 WDR83 WFIKKN1 WNT3 WSB1 WSB2 WWTR1 XKR9 XPNPEP3 XRCC4 XRCC5 XRRA1 YBEY YIPF1 YPEL3 YTHDC1 YTHDC2 YWHAB YWHAH ZBTB1 ZBTB49 ZC2HC1A ZCRB1 ZDHHC3 ZFP1 ZFP28 ZFP30 ZFP57 ZFP82 ZFR2 ZFYVE19 ZFYVE27 ZIK1 ZKSCAN7 ZNF100 ZNF117 ZNF124 ZNF132 ZNF135 ZNF141 ZNF143 ZNF174 ZNF177 ZNF181 ZNF202 ZNF208 ZNF226 ZNF23 ZNF233 ZNF234 ZNF251 ZNF257 ZNF266 ZNF273 ZNF276 ZNF283 ZNF286A ZNF320 ZNF331 ZNF37A ZNF391 ZNF404 ZNF410 ZNF415 ZNF417 ZNF419 ZNF429 ZNF443 ZNF486 ZNF492 ZNF493 ZNF514 ZNF534 ZNF540 ZNF544 ZNF549 ZNF552 ZNF554 ZNF559 ZNF559-ZNF177 ZNF561 ZNF568 ZNF574 ZNF577 ZNF578 ZNF586 ZNF587 ZNF589 ZNF596 ZNF609 ZNF626 ZNF638 ZNF660 ZNF665 ZNF668 ZNF680 ZNF695 ZNF696 ZNF718 ZNF727 ZNF730 ZNF738 ZNF773 ZNF793 ZNF800 ZNF83 ZNF835 ZNF84 ZNF85 ZNF875 ZNF880 ZNF91 ZNF93 ZNF98 ZNG1A ZNG1B ZNHIT3 ZP3 ZSCAN18 ZSCAN21 ZSCAN23 ZSCAN26 ZSWIM7 ZXDC
Column: 13059_2018_1567_MOESM1_ESM.xlsx-TblS3-Unnamed_5

Genes (16): ABCB9 ARL17B ARL6IP4 C4A FLOT1 GNL3 H4C13 KANSL1 KLC1 LRRC37A LRRC37A2 MAPT MSANTD2 ORC4 PSMA4 RPS26
Column: 13059_2018_1567_MOESM1_ESM.xlsx-TblS9-Unnamed_1; 13059_2018_1567_MOESM1_ESM.xlsx-TblS9-Unnamed_2

Paper: PMC6231252
